Paper: PMC6197426
Source: Rummagene, which extracts columns of genes from supplementary tables. Genes are given as human symbols even where the study used another organism, and not in the table's order.

Column: NIHMS77527-supplement-Supplementary_Table_18.xlsx-Sheet1-Gene_element
Caption: 69, as well as T-Cell Receptors (TCR), immunoglobulin (IG) (Supplementary Fig. 9; Supplementary Table 17-**18**)
Genes (86): TNF CDSN OR2H2 EHMT2 CSNK2B LSM2 SFTA2 CLIC1 DDX39B RNF5 TUBB PPP1R11 IL10 TRIM10 IL6 PRRC2A IL12A CD4 SKIC2 ATAT1 VWA7 TNXB CYP21A2 FKBPL COL11A2 IFNG POU5F1 MSH5 AGER LTB NCR3 ATP6V1G2 RXRB ABHD16A PRRT1 DXO TRIM40 BAG6 PPT2 IL1B NOTCH4 LTA IL4 POLR1H TRIM39 C6orf47 IL17A GTF2H4 MDC1 IL2 AGPAT1 MPIG6B GPSM3 LST1 EGFL8 SLC39A7 IL17B PBX2 TRIM15 C4B NFKBIL1 MOG MUC21 PPP1R10 GPANK1 APOM C6orf15 DDAH2 HSD17B8 ZBTB12 WHR1 MRPS18B CFB AIF1 TCF19 CCHCR1 SAPCD1 HSPA1L MUCL3 NEU1 ATF6B RING1 UBD NELFE PRR3 IL23A
